Paper: PMC11731430
Gene lists read by software from the paper's tables and supplementary files (Rummagene). Names were converted to human gene symbols, whatever the organism studied; row order is not kept.

Column: 13073_2024_1418_MOESM2_ESM.csv--Unnamed_1
Genes (147): ADAM10 ADAM12 ADAM9 ADAMTS1 ADAMTS2 AEBP1 ANGPTL2 ANXA1 ANXA11 ANXA2 ANXA4 ANXA5 ANXA6 ANXA7 BGN CCL2 CD109 CLEC11A COL12A1 COL16A1 COL1A1 COL1A2 COL3A1 COL4A2 COL5A1 COL5A2 COL6A1 COL6A2 COL6A3 COL8A1 COLEC12 CRELD2 CRIM1 CRLF1 CST3 CSTB CTHRC1 CTSA CTSB CTSC CTSD CTSF CTSK CTSL CTSZ CXCL12 CXCL14 CXCL2 DCN DPT ECM1 EFEMP1 EFEMP2 ELN EMILIN1 FAM20C FBLN1 FBLN2 FBLN5 FBN1 FGF2 FGF7 FN1 FST FSTL1 GAS6 GPC1 GREM1 HSPG2 HTRA1 IGFBP2 IGFBP3 IGFBP4 IGFBP5 IGFBP6 IGFBP7 IL11 INHBA LAMA4 LAMB2 LAMC1 LGALS1 LGALS3 LMAN1 LOX LOXL1 LOXL2 LTBP1 LTBP2 LTBP3 LTBP4 LUM MDK MFAP2 MFAP4 MFAP5 MFGE8 MGP MMP1 MMP14 MMP2 MXRA5 NGF P4HA1 PAPPA PCOLCE PLOD1 PLXNB2 PODN PRSS12 PXDN S100A10 S100A11 S100A13 S100A16 S100A4 S100A6 SDC2 SDC3 SDC4 SEMA3C SERPINB2 SERPINB6 SERPINE1 SERPINE2 SERPINF1 SERPING1 SERPINH1 SFRP1 SFRP2 SLIT3 SPARC SPOCK1 SRPX TGFBI TGM2 THBS1 THBS2 TIMP1 TIMP2 TIMP3 TNC TNFAIP6 VCAN VEGFA VEGFB ZFP91
